Paper: PMC6545447
Gene lists read by software from the paper's tables and supplementary files (Rummagene). Names were converted to human gene symbols, whatever the organism studied; row order is not kept.

Column: main.nxml--Gene_Symbol; main.nxml--Locus_Name
Caption: LRRK2 genes and PRKN, DJ-1, PINK1, ATP13A2, PLA2G6, FBXO7 result in autosomal recessive Parkinsonism (**Table 1**)  List of candidate genes and susceptibility genes involved in Parkinson's diseasePARK1PARK8PARK2PARK6PARK7PARK9PARK14PARK15PARK11PARK5
Genes (10): FBXO7 UCHL1 PINK1 SNCA PRKN PARK7 ATP13A2 PLA2G6 LRRK2 GIGYF2
